Paper: PMC4469997
Gene lists read by software from the paper's tables and supplementary files (Rummagene). Names were converted to human gene symbols, whatever the organism studied; row order is not kept.

Column: ncomms8247.nxml--Unnamed_2
Caption: odds ratio (OR)=3.45, P=6.71 × 10−9) testing using conditional logistic regression analysis (Fig. 1a; **Table 2**)  Results from discovery stage, replication stage and meta-analysisGene(s)MAPT(H1/H2)lnc-KIF13B-1SOS1MOBP(H1c)PRKAG2TSPEAR
Genes (5): MAPT SOS1 PRKAG2 MOBP TSPEAR
